Paper: PMC13649580
Gene lists read by software from the paper's tables and supplementary files (Rummagene). Names were converted to human gene symbols, whatever the organism studied; row order is not kept.

Column: v1.xml-Table_1-Gene
Genes (30): NOC2L, PDIA6, TAF12, PGD, GNAI3, GCLM, ACTR2, TMCO1, SSR2, CCDC88A, PTPRC, CD53, PITHD1, CD46, NRDC, HMGN2, EPB41, UBE2T, HES4, SH3BGRL3, PSMB4, RAB10, RRM2, MGST3, RSRP1, RPA2, PDE4DIP, SYF2, HADHA, RTN4
